Paper: PMC12148930 (part 1 of 4)
Source: Rummagene, which extracts columns of genes from supplementary tables. Genes are given as human symbols even where the study used another organism, and not in the table's order.

Column: 41593_2025_1943_MOESM2_ESM.xlsx-AS_DM1_BA10-Gene_ID; 41593_2025_1943_MOESM3_ESM.xlsx-Fig_1b-Gene_ID; 41593_2025_1943_MOESM11_ESM.xlsx-ExtendedDataFig_1a-Gene_ID
Genes (1092): AAAS, ABCA10, ABCB8, ABCB9, ABCC8, ABCD4, ABCG1, ABHD11, ABHD12, ABHD14A-ACY1, ABLIM1, ABLIM2, ACAD10, ACADVL, ACBD5, ACER3, ACOX1, ACTL6B, ACTMAP, ACTN1, ACTN2, ACTN4, ACTR10, ACTR2, ACY1, ACYP1, ADAM15, ADAM22, ADAMTS10, ADAMTS13, ADCYAP1R1, ADD1, ADD3, ADGRA2, ADGRD1, ADGRL2, AFAP1L2, AFDN, AFG1L, AGAP1, AGAP3, AGBL4, AGBL5, AGPAT4, AGRN, AHDC1, AHI1, AKAP13, AKAP8L, AKR1C1, AKR1C2, AKT3, ALDH3B1, ALG11, ALG6, ALS2CL, AMN1, AMZ2, ANK2, ANK3, ANKHD1, ANKRD10, ANKRD18B, ANKRD23, ANKRD24, ANKRD26, ANKRD28, ANKRD36, ANKRD36C, ANKRD65, ANKS1A, ANKS1B, ANKS3, AP1S2, AP4M1, AP4S1, APAF1, APBB3, APEX1, APP, ARHGAP26, ARHGAP44, ARHGAP9, ARHGEF10L, ARHGEF9, ARID1B, ARMH1, ARVCF, ASXL1, ATAD2B, ATG13, ATG16L1, ATG16L2, ATP11B, ATP1B3, ATP2B4, ATP5MK, ATP8B1, ATP9B, ATR, ATRIP, ATXN1, ATXN2, AZIN2, B3GALNT2, BAG6, BAIAP2L2, BAK1, BAP1, BAX, BAZ1A, BBOF1, BCHE, BCL2L11, BCL7C, BCO2, BCS1L, BDP1, BET1, BICRA, BIN1, BLOC1S6, BPHL, BRSK1, BRSK2, BSCL2, BTAF1, BTD, BTN2A2, BTRC, C10orf67, C19orf12, C19orf44, C1R, C1orf162, C1orf35, C1orf54, C2CD5, C2orf76, C2orf92, C8orf33, C8orf34, CABYR, CACNA1A, CACNA1C, CACNA1D, CACNA1G, CACNB2, CACTIN, CADM1, CADPS2, CALN1, CAMK1, CAMK2D, CAMKK2, CAMSAP3, CAMTA1, CAPN15, CARD19, CARF, CARMIL1, CASP1, CASP3, CATSPER2, CC2D1B, CCAR1, CCDC125, CCDC136, CCDC14, CCDC144A, CCDC159, CCDC163, CCDC30, CCDC66, CCDC7, CCDC92, CCN1, CCNB1IP1, CCNT2, CCP110, CCPG1, CD86, CD99L2, CDC42BPA, CDC5L, CDK5RAP1, CDKL3, CDPF1, CEMIP, CENATAC, CEP112, CEP170B, CEP290, CEP72, CERT1, CES4A, CFAP221, CFAP46, CFAP61, CFB, CHRD, CIRBP, CLASP1, CLASP2, CLASRP, CLCN7, CLDN12, CLEC4G, CLK3, CLK4, CLTA, CMC1, CMC2, CNOT2, CNR1, COG1, COL11A1, COL16A1, COL20A1, COL4A3, COMT, COPB2, COX11, COX15, CPAMD8, CPLANE1, CPM, CPNE1, CPSF7, CPT1C, CRTC1, CRYL1, CS, CSGALNACT1, CSNK1D, CSNK1G1, CSNK2A1, CSPP1, CSRNP2, CSTPP1, CTBP2, CTNNA1, CTNNA2, CTNNB1, CTNND1, CTTN, CUL1, CUTC, CWC25, CXXC5, CYB5R5, CYBC1, CYP4F11, CYTH4, DAB2, DAG1, DBN1, DCAF15, DCAF17, DCAF6, DCAF7, DCAKD, DCLK1, DCLK2, DCTD, DCTN2, DCTN4, DCXR, DDHD1, DDX55, DDX60, DECR1, DENND3, DENND4A, DET1, DGKG, DGKH, DGKI, DGLUCY, DGUOK, DIAPH2, DLG1, DLG2, DLGAP1, DLGAP4, DMD, DMKN, DMPK, DNAAF4, DNAH14, DNAI4, DNAI7, DNAJB5, DNM1, DNM1L, DNM2, DOCK4, DOCK9, DPH1, DPH2, DPH7, DPM1, DPP9, DPY19L2, DPY30, DSN1, DST, DYNC1I2, DYRK4, DZIP1, DZIP1L, DZIP3, E2F6, EBP, EED, EEF1D, EIF4A2, EIF4E1B, EIF4G1, ELMOD3, ELOC, ELOVL7, EML2, ENDOV, ENKD1, ENOSF1, ENTPD6, EP400, EPB41, EPB41L1, EPB41L3, EPB41L4A, ERC2, ERCC8, ERG, ERMARD, ERP29, ERRFI1, ESYT2, ETAA1, ETNK2, EWSR1, EXOC1, FABP6, FAHD2B, FAM111A, FAM135A, FAM13A, FAM151B, FAM185A, FAM219B, FAM47E-STBD1, FANCM, FANK1, FARP2, FBN1, FBXL13, FBXL2, FCF1, FCSK, FDPS, FGF13, FHOD3, FIGNL1, FIRRM, FLNA, FLNB, FLOT1, FLRT3, FMNL1, FMNL2, FN1, FNBP1, FNBP1L, FPGT, FRAS1, FRYL, FSAF1, FUBP1, FUZ, FZD3, G3BP1, GABARAPL1, GABRG2, GALE, GALK2, GALT, GARNL3, GATAD2A, GBGT1, GFAP, GIGYF2, GIT2, GLT8D1, GNAS, GOLGA2, GOLGA4, GOLGA8A, GOLGA8B, GORAB, GPATCH8, GPBP1, GPCPD1, GPRASP1, GPS2, GRAMD1A, GRAMD2B, GRIK1, GRIP1, GRM5, GSAP, GSN, GSS, GSTO2, GSTZ1, GTF3A, GTPBP3, HAAO, HAGHL, HAMP, HAUS1, HAVCR2, HCFC1R1, HCLS1, HDAC10, HDAC6, HDAC7, HDLBP, HECW1, HECW2, HERPUD2, HFM1, HGH1, HGSNAT, HIVEP3, HLA-C, HLA-DOB, HLA-DRB1, HMGCS1, HMGN1, HMOX2, HNMT, HNRNPH1, HP1BP3, HS6ST2, HTR3B, HUWE1, HYCC2, ICA1L, IDH3B, IFFO2, IGFLR1, IKBKB, IKZF4, IL17RC, IL4R, ILF3, IMPDH1, INF2, INTS12, INTS6L, IP6K2, IRF5, IRF9, ISG20, IST1, ITFG2, ITGA3, ITGA6, ITGAX, ITGB4, ITPRID2, JAG2, JAK1, KANK2, KANSL2, KANSL3, KANTR, KAT6B, KCNC1, KCNH8, KCNMA1, KCNT1, KDM1A, KDM3B, KHDRBS2, KIAA0319L, KIAA0825, KIAA1217, KIDINS220, KIF1A, KIF3A, KLC1, KYAT1, L3MBTL1, LAMA2, LAMB1, LARS1, LAS1L, LCOR, LEF1, LGMN, LIN7A, LMBRD1, LMF1, LMO7, LOXL3, LPIN1, LRCH3, LRRC20, LRRC23, LRRC3B, LRRC4C, LRRCC1, LRRFIP1, LRRFIP2, LSAMP, LSS, LST1, LTAP1, MACF1, MACROH2A1, MADD, MAGI2, MALT1, MAMLD1, MAN2B1, MAP2, MAP2K4, MAP4, MAP4K5, MAPK10, MAPRE3, MAPT, MARCHF1, MAST4, MATR3, MBD1, MBNL1, MBNL2, MBTD1, MCF2, MCF2L, MDK, MED12L, MEGF11, MEGF6, MEMO1, METTL22, METTL25, METTL8, MFF, MFSD8, MICAL1, MICALL2, MICU1, MINDY3, MINK1, MIOS, MKNK1, MLKL, MLXIPL, MON1A, MPRIP, MRNIP, MRPL22, MRPL48, MRPS11, MSH5, MTA1, MTCL1, MTFMT, MTFR1L, MTG2, MTM1, MTMR1, MTMR2, MTSS2, MUTYH, MVP, MXRA7, MXRA8, MYBPC1, MYBPHL, MYD88, MYEF2, MYH10, MYH11, MYH14, MYL6, MYO1B, MYO5B, MYO5C, MYOM2, MYT1L, N4BP2, N4BP2L1, NAA25, NAA35, NABP1, NADSYN1, NAP1L1, NAV2, NAV3, NBEA, NBPF15, NCALD, NCAM1, NCKAP1, NCOR1, NCOR2, NDRG4, NDUFA10, NDUFV3, NEBL, NEU4, NFASC, NFATC1, NFE2L2, NFIB, NFIX, NFS1, NISCH, NLGN3, NLRC5, NME4, NMRAL1, NOL8, NOL9, NOS1AP, NOVA1, NPHP4, NPIPA1, NPIPB5, NPTN, NQO2, NR4A1, NRCAM, NREP, NRG2, NRXN3, NSD2, NSRP1, NT5C, NTRK3, NUCB2, NUMA1, NUP42, NUP62, NUP88, OCA2, OCEL1, ODF2, OGFOD2, OSBPL2, OSBPL3, OSGEPL1, OXSM, P2RX5, P2RX7, PABPC1L, PACRGL, PACS2, PAFAH1B1, PAH, PALLD, PALM, PAPOLA, PAQR3, PARD3, PARP8, PARVB, PAXX, PBRM1, PCDHA10, PCMT1, PCNT, PCSK1, PDE10A, PDE2A, PDE4DIP, PDHB, PDK1, PDLIM7, PDSS2, PDXK, PDZD4, PEG3, PHLDB2, PIAS3, PICALM, PIGA, PIGC, PIGO, PIGQ, PIKFYVE, PILRB, PKD1L2, PLA2G6, PLAG1, PLCD4, PLCH1, PLD3, PLEC, PLEKHA2, PLEKHA5, PLEKHA6, PLEKHH2, PLK3, PLOD3, PLPP1, PLS3, PNKP, POLK, POLM, POU2F2, PPFIA1, PPFIA4, PPHLN1, PPIE, PPIP5K1, PPIP5K2, PPOX, PPP1R12B, PPP2R2B, PPP2R5C, PPP2R5D, PRC1, PRCD, PRCP, PRDM11, PRDM8, PRICKLE4, PRIMA1, PRKACB, PRKCZ, PRMT3, PROM2, PRR5-ARHGAP8, PRUNE2, PRXL2C, PSAP, PSMC5, PSME3, PSME3IP1, PSPH, PTBP1, PTK2, PTPN2, PTPN20, PTPRE, PTPRF, PTPRK, PTPRN, PTPRS, PTPRZ1, PXK, PXN, QPCTL, R3HDM1, R3HDM2, RAB11FIP1, RAB11FIP5, RAB26, RAB34, RABL2A, RACGAP1, RACK1, RAD51C, RALGAPA1, RAP1GAP, RAPGEF4, RAPGEF6, RAPH1, RARS2, RASA2, RASGRP4, RASL10B, RBFOX2, RBM12B, RBMS2, RBMS3, RCAN1, RCBTB2, REEP3, RELA, REPIN1, REPS1, RGS1, RGS6, RGS7, RHOC, RHOT1, RILP, RIMBP2, RIMS1, RIMS2, RIPK2, RNASET2, RNF123, RNF146, RNF34, RNPS1, ROBO2, ROBO3, RPAIN, RPAP1, RPS24, RPS6KB2, RPS6KL1, RPS9, RSKR, RSPH1, RTN2, RTTN, RUNX1T1, RWDD2B, RYR3, SAMD9L, SAT2, SAXO6, SCARF2, SCART1, SCML1, SCN1A, SCN2A, SCN3A, SCN9A, SCNN1D, SDCCAG8, SEC14L1, SEC31A, SEMA6C, SENP5, SEPTIN11, SEPTIN2, SERGEF, SERHL2, SETD4, SETD5, SF3B1, SGCE, SGIP1, SH3KBP1, SH3TC1, SH3YL1, SHANK2, SHKBP1, SHMT2, SIPA1L1, SKP1, SLAIN2, SLC11A1, SLC12A5, SLC14A1, SLC15A2, SLC16A11, SLC16A4, SLC19A3, SLC1A2, SLC1A6, SLC22A23, SLC25A13, SLC25A26, SLC25A36, SLC25A39, SLC25A40, SLC25A43, SLC27A3, SLC29A1, SLC30A5, SLC30A6, SLC35D4, SLC35F3, SLC37A3, SLC38A6, SLC43A2, SLC44A2, SLC47A1, SLC4A7, SLC6A1, SLC6A13, SLC6A6, SLC8A3, SLFN11, SMARCA2, SMPD4, SMPDL3A, SNPH, SNRPN, SORBS1, SORBS2, SOS1, SP100, SP110, SPAG9, SPART, SPHKAP, SPOP, SS18, ST3GAL1, ST3GAL2, ST6GALNAC3, STARD5, STIM2, STK36, STPG1, STRADA, STRC, STXBP4, SUN1, SVIL, SYCP2, SYCP2L, SYNE1, SYNJ1, SYT13, SYT14, SYT6, SYT7, SYTL1, SZRD1, SZT2, TACC1, TACC2, TAF1, TAGLN, TANC2, TANGO6, TASOR2, TBC1D1, TBC1D20, TBC1D24, TBC1D4, TBC1D8, TBCD, TBL1XR1, TCEAL8, TCEAL9, TCF3, TCF7, TCTN1, TEAD1, TEFM, THADA, THAP6, THOC1, TINF2, TJP1, TLR2, TM7SF2, TM7SF3, TMBIM1, TMBIM6, TMC2, TMCC1, TMEM132D, TMEM168, TMEM170A, TMEM25, TMEM255B, TMEM260, TMEM62, TMEM67, TMEM80, TMEM87B, TMEM91, TMEM94, TNXB, TOM1L2, TOMM40L, TOX4, TP53I13, TPD52L1, TPK1, TPM1, TPM2, TPM3, TPP2, TRAK2, TRANK1, TRERF1, TRIM2, TRIP11, TRMO, TRMT1, TRMT2B, TRMU, TRO, TRPC4, TRPM3, TRPV1, TSC2, TSEN2, TSPOAP1, TTC13, TTC21A, TTC7A, TTLL3, TTN, TXNDC11, UBA7, UBAC2, UBE2Q2, UBE3A, UGP2, UNC5D, USHBP1, USP53, USP54, UVSSA, VCL, VEZT, VPS13A, VPS29, WARS1, WASF3, WASHC2C, WASHC3, WASHC5, WDHD1, WDPCP, WDR27, WDR46, WDR49, WDR54, WNK1, WSCD2, XRCC3, XRN1, XRRA1, XYLB, ZBBX, ZBTB1, ZBTB20, ZBTB43, ZEB1, ZFAND4, ZFX, ZFYVE26, ZIM2, ZMAT1, ZMIZ2, ZNF138, ZNF146, ZNF148, ZNF155, ZNF195, ZNF250, ZNF254, ZNF263, ZNF266, ZNF273, ZNF28, ZNF280D, ZNF283, ZNF320, ZNF34, ZNF346, ZNF397, ZNF416, ZNF43, ZNF439, ZNF467, ZNF507, ZNF516, ZNF518B, ZNF519, ZNF529, ZNF550, ZNF559, ZNF559-ZNF177, ZNF569, ZNF575, ZNF577, ZNF585B, ZNF614, ZNF615, ZNF655, ZNF662, ZNF678, ZNF7, ZNF714, ZNF724, ZNF772, ZNF827, ZNF84, ZNF846, ZNG1E, ZNG1F, ZSCAN23, ZYX

Column: 41593_2025_1943_MOESM2_ESM.xlsx-AS_DM1_BA10-Gene_symbol; 41593_2025_1943_MOESM3_ESM.xlsx-Fig_1b-Gene_symbol; 41593_2025_1943_MOESM11_ESM.xlsx-ExtendedDataFig_1a-Gene_symbol
Genes (1080): AAAS, ABCA10, ABCB8, ABCB9, ABCC8, ABCD4, ABCG1, ABHD11, ABHD12, ABHD14A-ACY1, ABLIM1, ABLIM2, ACAD10, ACADVL, ACBD5, ACER3, ACOX1, ACTL6B, ACTN1, ACTN2, ACTN4, ACTR10, ACTR2, ACY1, ACYP1, ADAM15, ADAM22, ADAMTS10, ADAMTS13, ADCYAP1R1, ADD1, ADD3, ADGRA2, ADGRD1, ADGRL2, AFAP1L2, AFDN, AFG1L, AGAP1, AGAP3, AGBL4, AGBL5, AGPAT4, AGRN, AHDC1, AHI1, AKAP13, AKAP8L, AKR1C1, AKR1C2, AKT3, ALDH3B1, ALG11, ALG6, ALS2CL, AMN1, AMZ2, ANK2, ANK3, ANKHD1, ANKRD10, ANKRD18B, ANKRD23, ANKRD24, ANKRD26, ANKRD28, ANKRD36, ANKRD36C, ANKRD65, ANKS1A, ANKS1B, ANKS3, AP1S2, AP4M1, AP4S1, APAF1, APBB3, APEX1, APP, ARHGAP26, ARHGAP44, ARHGAP9, ARHGEF10L, ARHGEF9, ARID1B, ARMH1, ARVCF, ASXL1, ATAD2B, ATG13, ATG16L1, ATG16L2, ATP11B, ATP1B3, ATP2B4, ATP5MK, ATP8B1, ATP9B, ATR, ATRIP, ATXN1, ATXN2, AZIN2, B3GALNT2, BAG6, BAIAP2L2, BAK1, BAP1, BAX, BAZ1A, BBOF1, BCHE, BCL2L11, BCL7C, BCO2, BCS1L, BDP1, BET1, BICRA, BIN1, BLOC1S6, BPHL, BRSK1, BRSK2, BSCL2, BTAF1, BTD, BTN2A2, BTRC, C1R, C2CD5, CABYR, CACNA1A, CACNA1C, CACNA1D, CACNA1G, CACNB2, CACTIN, CADM1, CADPS2, CALN1, CAMK1, CAMK2D, CAMKK2, CAMSAP3, CAMTA1, CAPN15, CARD19, CARF, CARMIL1, CASP1, CASP3, CATSPER2, CC2D1B, CCAR1, CCDC125, CCDC136, CCDC14, CCDC144A, CCDC159, CCDC163, CCDC30, CCDC66, CCDC7, CCDC92, CCN1, CCNB1IP1, CCNT2, CCP110, CCPG1, CD86, CD99L2, CDC42BPA, CDC5L, CDK5RAP1, CDKL3, CDPF1, CEMIP, CENATAC, CEP112, CEP170B, CEP290, CEP72, CERT1, CES4A, CFAP221, CFAP46, CFAP61, CFB, CHRD, CIRBP, CLASP1, CLASP2, CLASRP, CLCN7, CLDN12, CLEC4G, CLK3, CLK4, CLTA, CMC1, CMC2, CNOT2, CNR1, COG1, COL11A1, COL16A1, COL20A1, COL4A3, COMT, COPB2, COX11, COX15, CPAMD8, CPLANE1, CPM, CPNE1, CPSF7, CPT1C, CRTC1, CRYL1, CS, CSGALNACT1, CSNK1D, CSNK1G1, CSNK2A1, CSPP1, CSRNP2, CTBP2, CTNNA1, CTNNA2, CTNNB1, CTNND1, CTTN, CUL1, CUTC, CWC25, CXXC5, CYB5R5, CYBC1, CYP4F11, CYTH4, DAB2, DAG1, DBN1, DCAF15, DCAF17, DCAF6, DCAF7, DCAKD, DCLK1, DCLK2, DCTD, DCTN2, DCTN4, DCXR, DDHD1, DDX55, DDX60, DECR1, DENND3, DENND4A, DET1, DGKG, DGKH, DGKI, DGLUCY, DGUOK, DIAPH2, DLG1, DLG2, DLGAP1, DLGAP4, DMD, DMKN, DMPK, DNAAF4, DNAH14, DNAI4, DNAI7, DNAJB5, DNM1, DNM1L, DNM2, DOCK4, DOCK9, DPH1, DPH2, DPH7, DPM1, DPP9, DPY19L2, DPY30, DSN1, DST, DYNC1I2, DYRK4, DZIP1, DZIP1L, DZIP3, E2F6, EBP, EED, EEF1D, EIF4A2, EIF4E1B, EIF4G1, ELMOD3, ELOC, ELOVL7, EML2, ENDOV, ENKD1, ENOSF1, ENTPD6, EP400, EPB41, EPB41L1, EPB41L3, EPB41L4A, ERC2, ERCC8, ERG, ERMARD, ERP29, ERRFI1, ESYT2, ETAA1, ETNK2, EWSR1, EXOC1, FABP6, FAHD2B, FAM111A, FAM135A, FAM13A, FAM151B, FAM185A, FAM219B, FAM47E-STBD1, FANCM, FANK1, FARP2, FBN1, FBXL13, FBXL2, FCF1, FCSK, FDPS, FGF13, FHOD3, FIGNL1, FLNA, FLNB, FLOT1, FLRT3, FMNL1, FMNL2, FN1, FNBP1, FNBP1L, FPGT, FRAS1, FRYL, FUBP1, FUZ, FZD3, G3BP1, GABARAPL1, GABRG2, GALE, GALK2, GALNT13, GALT, GARNL3, GATAD2A, GBGT1, GFAP, GIGYF2, GIT2, GLT8D1, GNAS, GOLGA2, GOLGA4, GOLGA8A, GOLGA8B, GORAB, GPATCH8, GPBP1, GPCPD1, GPRASP1, GPS2, GRAMD1A, GRAMD2B, GRIK1, GRIP1, GRM5, GSAP, GSN, GSS, GSTO2, GSTZ1, GTF3A, GTPBP3, HAAO, HAGHL, HAMP, HAUS1, HAVCR2, HCFC1R1, HCLS1, HDAC10, HDAC6, HDAC7, HDLBP, HECW1, HECW2, HERPUD2, HFM1, HGH1, HGSNAT, HIVEP3, HLA-C, HLA-DOB, HLA-DRB1, HMGCS1, HMGN1, HMOX2, HNMT, HNRNPH1, HP1BP3, HS6ST2, HTR3B, HUWE1, HYCC2, ICA1L, IDH3B, IFFO2, IGFLR1, IKBKB, IKZF4, IL17RC, IL4R, ILF3, IMPDH1, INF2, INTS12, INTS6L, IP6K2, IRF5, IRF9, ISG20, IST1, ITFG2, ITGA3, ITGA6, ITGAX, ITGB4, ITPRID2, JAG2, JAK1, KANK2, KANSL2, KANSL3, KANTR, KAT6B, KCNC1, KCNH8, KCNMA1, KCNT1, KDM1A, KDM3B, KHDRBS2, KIAA0319L, KIAA0825, KIAA1217, KIDINS220, KIF1A, KIF3A, KLC1, KYAT1, L3MBTL1, LAMA2, LAMB1, LARS1, LAS1L, LCOR, LEF1, LGMN, LIN7A, LMBRD1, LMF1, LMO7, LOXL3, LPIN1, LRCH3, LRRC20, LRRC23, LRRC3B, LRRC4C, LRRCC1, LRRFIP1, LRRFIP2, LSAMP, LSS, LST1, MACF1, MACROH2A1, MADD, MAGI2, MALT1, MAMLD1, MAN2B1, MAP2, MAP2K4, MAP4, MAP4K5, MAPK10, MAPRE3, MAPT, MARCHF1, MAST4, MATR3, MBD1, MBNL1, MBNL2, MBTD1, MCF2, MCF2L, MDK, MED12L, MEGF11, MEGF6, MEMO1, METTL22, METTL25, METTL8, MFF, MFSD8, MICAL1, MICALL2, MICU1, MINDY3, MINK1, MIOS, MKNK1, MLKL, MLXIPL, MON1A, MPRIP, MRNIP, MRPL22, MRPL48, MRPS11, MSH5, MTA1, MTCL1, MTFMT, MTFR1L, MTG2, MTM1, MTMR1, MTMR2, MTSS2, MUTYH, MVP, MXRA7, MXRA8, MYBPC1, MYBPHL, MYD88, MYEF2, MYH10, MYH11, MYH14, MYL6, MYO1B, MYO5B, MYO5C, MYOM2, MYT1L, N4BP2, N4BP2L1, NAA25, NAA35, NABP1, NADSYN1, NAP1L1, NAV2, NAV3, NBEA, NBPF15, NCALD, NCAM1, NCKAP1, NCOR1, NCOR2, NDRG4, NDUFA10, NDUFV3, NEBL, NEU4, NFASC, NFATC1, NFE2L2, NFIB, NFIX, NFS1, NISCH, NLGN3, NLRC5, NME4, NMRAL1, NOL8, NOL9, NOS1AP, NOVA1, NPHP4, NPIPA1, NPIPB5, NPTN, NQO2, NR4A1, NRCAM, NREP, NRG2, NRXN3, NSD2, NSRP1, NT5C, NTRK3, NUCB2, NUMA1, NUP42, NUP62, NUP88, OCA2, OCEL1, ODF2, OGFOD2, OSBPL2, OSBPL3, OSGEPL1, OXSM, P2RX5, P2RX7, PABPC1L, PACRGL, PACS2, PAFAH1B1, PAH, PALLD, PALM, PAPOLA, PAQR3, PARD3, PARP8, PARVB, PAXX, PBRM1, PCDHA10, PCMT1, PCNT, PCSK1, PDE10A, PDE2A, PDE4DIP, PDHB, PDK1, PDLIM7, PDSS2, PDXK, PDZD4, PEG3, PHLDB2, PIAS3, PICALM, PIGA, PIGC, PIGO, PIGQ, PIKFYVE, PILRB, PKD1L2, PLA2G6, PLAG1, PLCD4, PLCH1, PLD3, PLEC, PLEKHA2, PLEKHA5, PLEKHA6, PLEKHH2, PLK3, PLOD3, PLPP1, PLS3, PNKP, POLK, POLM, POU2F2, PPFIA1, PPFIA4, PPHLN1, PPIE, PPIP5K1, PPIP5K2, PPOX, PPP1R12B, PPP2R2B, PPP2R5C, PPP2R5D, PRC1, PRCD, PRCP, PRDM11, PRDM8, PRICKLE4, PRIMA1, PRKACB, PRKCZ, PRMT3, PROM2, PRR5-ARHGAP8, PRUNE2, PRXL2C, PSAP, PSMC5, PSME3, PSME3IP1, PSPH, PTBP1, PTK2, PTPN2, PTPN20, PTPRE, PTPRF, PTPRK, PTPRN, PTPRS, PTPRZ1, PXK, PXN, QPCTL, R3HDM1, R3HDM2, RAB11FIP1, RAB11FIP5, RAB26, RAB34, RABL2A, RACGAP1, RACK1, RAD51C, RALGAPA1, RAP1GAP, RAPGEF4, RAPGEF6, RAPH1, RARS2, RASA2, RASGRP4, RASL10B, RBFOX2, RBM12B, RBMS2, RBMS3, RCAN1, RCBTB2, REEP3, RELA, REPIN1, REPS1, RGS1, RGS6, RGS7, RHOC, RHOT1, RILP, RIMBP2, RIMS1, RIMS2, RIPK2, RNASET2, RNF123, RNF146, RNF34, RNPS1, ROBO2, ROBO3, RPAIN, RPAP1, RPS24, RPS6KB2, RPS6KL1, RPS9, RSKR, RSPH1, RTN2, RTTN, RUNX1T1, RWDD2B, RYR3, SAMD9L, SAT2, SAXO6, SCARF2, SCART1, SCML1, SCN1A, SCN2A, SCN3A, SCN9A, SCNN1D, SDCCAG8, SEC14L1, SEC31A, SEMA6C, SENP5, SEPTIN11, SEPTIN2, SERGEF, SERHL2, SETD4, SETD5, SF3B1, SGCE, SGIP1, SH3KBP1, SH3TC1, SH3YL1, SHANK2, SHKBP1, SHMT2, SIPA1L1, SKP1, SLAIN2, SLC11A1, SLC12A5, SLC14A1, SLC15A2, SLC16A11, SLC16A4, SLC19A3, SLC1A2, SLC1A6, SLC22A23, SLC25A13, SLC25A26, SLC25A36, SLC25A39, SLC25A40, SLC25A43, SLC27A3, SLC29A1, SLC30A5, SLC30A6, SLC35D4, SLC35F3, SLC37A3, SLC38A6, SLC43A2, SLC44A2, SLC47A1, SLC4A7, SLC6A1, SLC6A13, SLC6A6, SLC8A3, SLFN11, SMARCA2, SMPD4, SMPDL3A, SNPH, SNRPN, SORBS1, SORBS2, SOS1, SP100, SP110, SPAG9, SPART, SPHKAP, SPOP, SS18, ST3GAL1, ST3GAL2, ST6GALNAC3, STARD5, STIM2, STK36, STPG1, STRADA, STRC, STXBP4, SUN1, SVIL, SYCP2, SYCP2L, SYNE1, SYNJ1, SYT13, SYT14, SYT6, SYT7, SYTL1, SZRD1, SZT2, TACC1, TACC2, TAF1, TAGLN, TANC2, TANGO6, TASOR2, TBC1D1, TBC1D20, TBC1D24, TBC1D4, TBC1D7, TBC1D8, TBCD, TBCE, TBL1XR1, TCEAL8, TCEAL9, TCF3, TCF7, TCTN1, TEAD1, TEFM, THADA, THAP6, THOC1, TINF2, TJP1, TLR2, TM7SF2, TM7SF3, TMBIM1, TMBIM6, TMC2, TMCC1, TMEM132D, TMEM168, TMEM170A, TMEM25, TMEM255B, TMEM260, TMEM62, TMEM67, TMEM80, TMEM87B, TMEM91, TMEM94, TNXB, TOM1L2, TOMM40L, TOX4, TP53I13, TPD52L1, TPK1, TPM1, TPM2, TPM3, TPP2, TRAK2, TRANK1, TRERF1, TRIM2, TRIP11, TRMO, TRMT1, TRMT2B, TRMU, TRO, TRPC4, TRPM3, TRPV1, TSC2, TSEN2, TSPOAP1, TTC13, TTC21A, TTC7A, TTLL3, TTN, TXNDC11, UBA7, UBAC2, UBE2Q2, UBE3A, UGP2, UNC5D, USHBP1, USP53, USP54, UVSSA, VCL, VEZT, VPS13A, VPS29, WARS1, WASF3, WASHC2C, WASHC3, WASHC5, WDHD1, WDPCP, WDR27, WDR46, WDR49, WDR54, WNK1, WSCD2, XRCC3, XRN1, XRRA1, XYLB, ZBBX, ZBTB1, ZBTB20, ZBTB43, ZEB1, ZFAND4, ZFX, ZFYVE26, ZIM2, ZMAT1, ZMIZ2, ZNF138, ZNF146, ZNF148, ZNF155, ZNF195, ZNF250, ZNF254, ZNF263, ZNF266, ZNF273, ZNF28, ZNF280D, ZNF283, ZNF320, ZNF34, ZNF346, ZNF397, ZNF416, ZNF43, ZNF439, ZNF467, ZNF507, ZNF516, ZNF518B, ZNF519, ZNF529, ZNF550, ZNF559, ZNF559-ZNF177, ZNF569, ZNF575, ZNF577, ZNF585B, ZNF614, ZNF615, ZNF655, ZNF662, ZNF678, ZNF7, ZNF714, ZNF724, ZNF772, ZNF827, ZNF84, ZNF846, ZNG1E, ZNG1F, ZSCAN23, ZYX

Column: 41593_2025_1943_MOESM2_ESM.xlsx-AS_ASD_BA9-Gene_ID; 41593_2025_1943_MOESM8_ESM.xlsx-Fig_6b-Gene_ID; 41593_2025_1943_MOESM16_ESM.xlsx-ExtendedDataFig_6a-Gene_ID
Genes (212): ABCA10, ACTB, ACYP2, ADAM17, ADAM32, ALG6, ALS2CL, ANK2, AP1G2, AP3B2, ARHGAP26, ARHGAP4, ARL16, ARMH3, ATXN7L1, B3GALNT1, CA14, CAST, CC2D2A, CCDC136, CCDC14, CCDC24, CCDC39, CCDC7, CDK5RAP3, CEBPZOS, CENPF, CEP192, CEP290, CFAP20DC, CFAP69, CHRNB3, CHST10, CIITA, CTDSPL2, DCAF7, DGLUCY, DNAH6, DOCK9, E2F4, EDEM1, FADS3, FASTKD4, FBRSL1, FBXL6, FER1L5, FKTN, FMNL1, GBA1, GFAP, GLIS3, GLRX3, GPT, GSDMB, GTPBP2, GYS1, HAUS5, HDAC6, HDAC8, HHAT, HOOK3, HP1BP3, HYCC2, ICA1L, IDNK, IFFO1, IFNGR2, IFT172, IFT81, ILK, ING4, INTS15, INVS, IP6K2, IRF7, ITCH, ITPA, IZUMO4, KCNH2, KDM8, KLC1, KLHL17, KY, KYAT3, LARGE1, LIAS, LIG1, LITAF, LPP, LRRC49, LTC4S, LYRM9, MAPK10, MARK3, MBD3, MBD5, MCM3AP, MECOM, MIB2, MINK1, MOB2, MPHOSPH9, MTARC1, MYH7B, MYO15B, MYO7A, NASP, NBPF15, NCAPG2, NFIB, NME9, NPHP1, NRCAM, NRL, NSD2, NUCB2, NUDT2, NUDT22, ODF2, PCGF6, PDE10A, PECAM1, PGPEP1, PIGO, PIGT, PML, PMM2, POR, PPIE, PPP2R3B, PTGES3L-AARSD1, PTPRA, RAB11FIP4, RABL2B, RAD51D, RAD9A, RALGPS1, RASAL1, RASGRP2, RBM23, RBM3, RBM5, REC8, RFFL, RNF207, RNF217, RPH3A, RPL17, RPL35A, SALL3, SAP30BP, SAPCD2, SCN2A, SCNN1D, SEC22C, SEC23A, SEPTIN2, SERF2, SGSH, SIRT5, SLC20A2, SLC25A26, SLC26A8, SLITRK2, SMYD4, SNRPC, SPART, SPIN3, ST3GAL1, ST3GAL5, STARD3NL, TAFAZZIN, TBC1D5, TCTN1, TFG, TFIP11, TIMM17B, TMCC1, TMEM161A, TNFRSF25, TNNT2, TOM1L1, TOP1MT, TPCN2, TPGS2, TRAPPC6A, TRIM69, TRMT2B, TSPAN4, TVP23A, UBC, UBE3D, VCPKMT, VPS29, VWA7, WBP1, WDFY2, YJEFN3, YPEL1, YY1AP1, ZBTB20, ZBTB49, ZHX3, ZMAT3, ZNF273, ZNF334, ZNF33B, ZNF43, ZNF516, ZNF565, ZNF764, ZNF84

Column: 41593_2025_1943_MOESM2_ESM.xlsx-AS_ASD_BA9-Gene_symbol; 41593_2025_1943_MOESM8_ESM.xlsx-Fig_6b-Gene_symbol; 41593_2025_1943_MOESM16_ESM.xlsx-ExtendedDataFig_6a-Gene_symbol
Genes (210): ABCA10, ACTB, ACYP2, ADAM17, ADAM32, ALG6, ALS2CL, ANK2, AP1G2, AP3B2, ARHGAP26, ARHGAP4, ARL16, ARMH3, ATXN7L1, B3GALNT1, CA14, CAST, CC2D2A, CCDC136, CCDC14, CCDC24, CCDC39, CCDC7, CDK5RAP3, CEBPZOS, CENPF, CEP192, CEP290, CFAP20DC, CFAP69, CHRNB3, CHST10, CIITA, CTDSPL2, DCAF7, DGLUCY, DNAH6, DOCK9, E2F4, EDEM1, FADS3, FASTKD4, FBRSL1, FBXL6, FER1L5, FKTN, FMNL1, GBA1, GFAP, GLIS3, GLRX3, GPT, GSDMB, GTPBP2, GYS1, HAUS5, HDAC6, HDAC8, HHAT, HOOK3, HP1BP3, HYCC2, ICA1L, IDNK, IFFO1, IFNGR2, IFT172, IFT81, ILK, ING4, INVS, IP6K2, IRF7, ITCH, ITPA, IZUMO4, KCNH2, KDM8, KLC1, KLHL17, KY, KYAT3, LARGE1, LIAS, LIG1, LITAF, LPP, LRRC49, LTC4S, LYRM9, MAPK10, MARK3, MBD3, MBD5, MCM3AP, MECOM, MIB2, MINK1, MOB2, MPHOSPH9, MTARC1, MYH7B, MYO15B, MYO7A, NASP, NBPF15, NCAPG2, NFIB, NME9, NPHP1, NRCAM, NRL, NSD2, NUCB2, NUDT2, NUDT22, ODF2, PCGF6, PDE10A, PECAM1, PGPEP1, PIGO, PIGT, PML, PMM2, POR, PPIE, PPP2R3B, PTGES3L-AARSD1, PTPRA, RAB11FIP4, RABL2B, RAD51D, RAD9A, RALGPS1, RASAL1, RASGRP2, RBM23, RBM3, RBM5, REC8, RFFL, RNF207, RNF217, RPH3A, RPL17, RPL35A, SALL3, SAP30BP, SAPCD2, SCN2A, SCNN1D, SEC22C, SEC23A, SEPTIN2, SERF2, SGSH, SIRT5, SLC20A2, SLC25A26, SLC26A8, SLITRK2, SMYD4, SNRPC, SPART, SPIN3, ST3GAL1, ST3GAL5, STARD3NL, TBC1D5, TCTN1, TFG, TFIP11, TIMM17B, TMCC1, TMEM161A, TNFRSF25, TNNT2, TOM1L1, TOP1MT, TPCN2, TPGS2, TRAPPC6A, TRIM69, TRMT2B, TSPAN4, TVP23A, UBC, UBE3D, VCPKMT, VPS29, VWA7, WBP1, WDFY2, YJEFN3, YPEL1, YY1AP1, ZBTB20, ZBTB49, ZHX3, ZMAT3, ZNF273, ZNF334, ZNF33B, ZNF43, ZNF516, ZNF565, ZNF764, ZNF84
